Gene lists read by software from the paper's tables and supplementary files (Rummagene). Names were converted to human gene symbols, whatever the organism studied; row order is not kept.

Genes (5): DPP7, DPP4, CTSC, ENPEP, ANPEP
Column: v1.xml-Table_2-Target_Aminopeptidase

Paper: PMC4059539
